Paper: PMC6481324
Source: Rummagene, which extracts columns of genes from supplementary tables. Genes are given as human symbols even where the study used another organism, and not in the table's order.

Column: oncotarget-10-2384.nxml--Gene
Caption: also includes a combination of whole transcriptome RNA-Seq and targeted DNA tiling probes (Table **2**)  DNA gene rearrangement regionsABL1ALKBCRBRAFEGFRETV6EWSRlFGFR2FGFR3MYBMYCNRGlNTRKlNTRK3PAX8PDGFRAPMLRARARETROSITMPRSS2
Genes (17): ABL1, ALK, BCR, BRAF, EGFR, ETV6, FGFR2, FGFR3, MYB, MYC, NTRK3, PAX8, PDGFRA, PML, RARA, RET, TMPRSS2
